Source: Rummagene, which extracts columns of genes from supplementary tables. Genes are given as human symbols even where the study used another organism, and not in the table's order.

Genes (1197): AASDHPPT ABCA2 ABCD3 ABHD16A ACAP3 ACAT1 ACBD5 ACD ACIN1 ACLY ACTB ACTG1 ACTR10 ACTR2 ADA2 ADAM10 ADAM9 ADAMTS2 ADGRL1 ADRA2A AEBP2 AGA AGFG1 AGO1 AGO2 AGPAT1 AGPAT5 AGRN AHDC1 AKAP8 AKIRIN1 AKT2 ALCAM ALDH1A1 ALDH9A1 AMBRA1 AMFR AMPD2 ANAPC16 ANKRD11 ANKRD13D ANKRD17 ANKS6 ANXA5 ANXA6 ANXA7 AP1G1 AP1G2 AP1S1 AP2A1 AP2B1 APIP APLP1 ARAP1 ARCN1 ARFGAP1 ARGLU1 ARHGAP35 ARHGAP5 ARHGDIA ARHGEF7 ARID3A ARID3B ARL1 ARL3 ARL6IP4 ARL6IP5 ARLN ARMCX3 ARRDC1 ARRDC3 ARRDC4 ARSD ASAP1 ASB1 ASCL1 ASNSD1 ATCAY ATN1 ATOX1 ATP11A ATP1B1 ATP2B1 ATP5F1A ATP5F1B ATP5F1D ATP5F1E ATP5IF1 ATP5MC2 ATP5MK ATP6AP2 ATP6V0B ATP6V0D1 ATP6V0E1 ATP6V1A ATP6V1B2 ATP6V1F ATP6V1H ATP8B2 ATP9A ATRAID ATXN10 ATXN2 ATXN2L ATXN7L3B B2M BASP1 BAZ2B BBC3 BCAP31 BCAR1 BCAS2 BCL2L1 BCL7C BCL9L BCOR BEX2 BEX3 BEX4 BEX5 BICD1 BMI1 BNIP3L BPNT2 BRD3 BRD4 BRSK1 BSG BSN BTBD1 BTBD2 BTF3L4 BTG2 BUD23 C12orf57 C18orf32 C19orf53 C1GALT1C1 C1QL1 C21orf58 C2orf68 CA11 CACNA1H CACNA2D1 CADPS CALB2 CALCOCO2 CALM1 CALM2 CALM3 CAMK2N1 CAMK2N2 CAMSAP3 CAND1 CANX CAPN1 CAPN2 CAPNS1 CAPRIN2 CAPZB CASC3 CASP3 CASZ1 CBFA2T2 CBFB CBX4 CBX6 CC2D2A CCDC120 CCDC124 CCDC159 CCDC28B CCDC47 CCDC92 CCM2 CCNC CCNG1 CCNG2 CCNI CCNL2 CCT6A CD164 CD24 CD276 CD59 CD99 CD99L2 CDC123 CDC42BPA CDC42SE2 CDH2 CDH22 CDK16 CDK5RAP3 CDKN1B CDRT4 CEBPZOS CELF2 CELF3 CEPT1 CERK CFL2 CHD4 CHGA CHGB CHP1 CHPF CHPF2 CHST11 CIAO3 CIC CISD1 CISD2 CKB CLASRP CLINT1 CLTB CMTM6 CNIH4 CNNM2 CNOT10 CNPY2 CNPY3 COA3 COBL COMMD7 COMMD9 COMTD1 COPA COPB1 COPB2 COPS5 COQ10B CORO1B CORO7 COX4I1 COX6A1 COX6C COX7A2L CPE CPLX2 CPNE1 CPNE3 CREBZF CRELD2 CRYZ CSDE1 CSNK1A1 CSNK1D CST3 CSTB CTNNB1 CTNNBIP1 CTSL CTTNBP2NL CUL3 CUL4B CXXC5 CYCS CYP51A1 CYRIB DAPK3 DCAF10 DCAF7 DCAKD DCTN6 DDAH1 DDB1 DDR1 DDX1 DDX5 DDX6 DEAF1 DECR1 DEGS1 DENND2A DGUOK DHRS7 DHX9 DIDO1 DIP2C DLD DLG4 DLG5 DMTN DMWD DNAJA1 DNAJA2 DNAJB1 DNAJB12 DNAJB2 DNAJC3 DNAJC4 DNAJC5 DNAJC6 DNAJC7 DOK4 DPH3 DPH7 DPY30 DRAP1 DSG2 DSTN DUSP1 DUSP16 DUSP26 DVL1 DYNC1I1 DYNLL2 DYNLRB1 DYNLT3 EDEM3 EDIL3 EEF1A2 EEF2 EFHC1 EHMT1 EID1 EIF1 EIF2AK1 EIF2S3 EIF3J EIF4A1 EIF4EBP2 EIF4G2 EIF4G3 EIF5 ELF1 ELFN2 ELL2 ELOVL5 EMC7 ENO1 ENO2 ENOPH1 ENPP2 ENSA ENY2 EPCAM EPHX1 EPM2AIP1 EPN1 EPS8L2 ERBB3 ERC1 ERGIC3 ERLEC1 ERRFI1 ESD ETFA ETFB ETNK1 EVI5L EVL EXOC6B F10 FAM120AOS FAM199X FAM20C FAM222A FAM234A FAM241B FAM32A FAM3C FAM91A1 FASTK FBH1 FBLL1 FBLN7 FBXL12 FBXO46 FBXW4 FCGRT FDFT1 FH FIBP FKBP15 FLCN FLYWCH2 FNBP4 FNDC3A FOS FOXN3 FOXP1 FOXP4 FUS FXYD6 FYRD1 FZR1 G3BP2 GABARAP GAD2 GDF11 GFPT1 GINM1 GLRX5 GLUD1 GMFB GNAI1 GNAI2 GNAO1 GNAQ GNAZ GNG10 GNG12 GNS GOLGA3 GOLGA8B GOLM2 GPBAR1 GPC1 GPR27 GPRC5C GPX4 GRHPR GRIA3 GRIPAP1 GSE1 GSK3A GSK3B GSR GSTA4 GSTM3 GTF2A2 GTF3C6 GTPBP4 H1-0 H2AJ H2AZ1 HACD3 HADHA HADHB HAPSTR1 HDAC2 HDAC5 HDGF HECTD4 HEPACAM2 HEXA HID1 HIGD1A HIGD2A HINT1 HMGCR HMGCS1 HMGN3 HNRNPC HNRNPD HNRNPDL HNRNPH2 HNRNPK HNRNPU HPCA HS2ST1 HS6ST2 HSD17B10 HSF1 HSP90B1 HSPA1B HSPA5 HSPA9 HSPD1 HSPE1 HTATSF1 IARS2 ICMT IDH1 IDI1 IFRD1 IFT57 IGFBP5 IGSF21 IL13RA1 IMMP2L INPPL1 INSM1 INSYN1 INTS3 IP6K1 IQSEC1 IREB2 IRF3 IRGQ ISCU ISOC1 ISOC2 ITFG1 ITGAV ITGB1 ITM2B ITPK1 JADE3 JUN JUND KANSL1 KAT7 KCMF1 KCNC3 KCNH6 KDELR1 KDELR2 KIF1A KIF3C KIF5B KIFC2 KLC1 KLF10 KLF12 KLHDC10 KLHDC8B KMT2B KNDC1 KPNA1 KPNA3 KPNA4 KPNA6 KRT18 KTN1 LAMP2 LAMTOR3 LAPTM4A LAPTM4B LARP4B LASP1 LDB1 LENG8 LEPROTL1 LGALS3BP LIN7B LIPA LMAN1 LMAN2 LMBR1L LMBRD1 LMO2 LMX1B LPCAT1 LRBA LRP3 LRPAP1 LRRC4B LRRN2 LSM4 LTAP1 LTBP3 LUC7L LUC7L2 LUC7L3 LZTS2 MAF1 MAGED1 MAGED2 MAGEH1 MAL2 MAML1 MAML3 MAN1A1 MANBAL MANEAL MANF MANSC1 MAP2K4 MAP3K10 MAP3K12 MAP4K4 MAP7 MAP7D1 MAPK1 MAPK10 MAPK6 MAPK8IP2 MAPKAPK2 MAPRE3 MARCKS MARCKSL1 MARK3 MAST3 MATCAP2 MAVS MBD3 MBTPS2 MCF2L MCFD2 MCOLN3 MCRIP1 MDH2 ME2 MED25 MEP1A MEST METAP2 METTL9 MGAT4B MGST2 MIB1 MIB2 MICAL1 MICOS10 MIMS2 MINK1 MLLT3 MLST8 MLXIPL MMGT1 MMP24OS MOB1B MORC2 MORF4L2 MOSPD2 MPC2 MPRIP MROH1 MSMO1 MT-ND4L MT-ND5 MTA1 MTCH1 MTCL2 MTCL3 MTSS1 MTSS2 MVB12B MVD MXD4 MYBBP1A MYEF2 MYH14 MYL6B MYO16 MYO18A MYO1C MYO1D NACC1 NALF2 NARS1 NAV3 NAXE NBEA NCKAP1 NCKAP5L NCOR2 NCS1 NDFIP1 NDUFA1 NDUFA2 NDUFA3 NDUFA5 NDUFAB1 NDUFB2 NDUFB3 NDUFB4 NDUFB7 NDUFB9 NDUFC1 NDUFC2 NDUFS1 NDUFS2 NDUFS5 NDUFV3 NEK7 NFASC NFIC NFKBIL1 NHERF1 NHP2 NIPBL NIPSNAP1 NIPSNAP3A NKIRAS2 NKX2-2 NLK NLRP2 NME3 NONO NOP10 NOP53 NOVA2 NPC2 NPDC1 NR3C1 NR4A3 NRAS NUCB1 NUDC NUDT16L1 NUMB NUMBL NUS1 NYAP1 OAS1 OCIAD1 ODC1 OGG1 ONECUT2 OS9 OSTC OTUD5 PABPC1L PACS1 PAFAH1B3 PAGR1 PAM PAPOLA PARM1 PARP6 PATJ PATZ1 PBDC1 PBX2 PCBP4 PCED1A PCGF2 PCMT1 PCSK1N PCYT2 PDCD4 PDE6D PDHB PDIA3 PDIA6 PDZD11 PDZK1 PDZRN3 PEA15 PEBP1 PEX2 PGLS PGRMC2 PGS1 PHF10 PHF2 PHF6 PHKA2 PILRB PJA2 PKIB PKIG PKM PKN1 PLAA PLCB4 PLEC PLEKHA1 PLEKHA6 PLEKHB2 PLS3 PLXNA1 PLXNA2 PLXNA3 PLXNB1 PLXNB2 PLXNC1 PMVK PNISR PNMA2 PNPLA7 POGZ POLR1D POLR2B POLR2L POMP PPDPF PPIB PPM1A PPP1CB PPP1R10 PPP1R16A PPP1R1A PPP1R37 PPP1R9A PPP1R9B PPP2CA PPP2R5B PPP3R1 PPP4R3A PPP5C PPP6C PPP6R1 PRAF2 PRCC PRDX4 PRDX6 PREPL PRKAR1A PRNP PRPF39 PRPF8 PRPSAP2 PRR12 PRR14 PRR14L PRR36 PRRC2A PSAP PSMA2 PSMB1 PSMB2 PSMB4 PSMB5 PSMC2 PSMD10 PSMD3 PSMD4 PSME1 PSME4 PSMF1 PSMG1 PSMG2 PTEN PTGES2 PTMS PTPRD PTPRF PTPRN PTPRN2 PTPRS PTS PTTG1IP PXN PYURF QPCT QPRT R3HDM2 RAB11A RAB13 RAB14 RAB15 RAB17 RAB18 RAB1A RAB26 RAB2A RAB5A RABAC1 RABGGTB RABL6 RAC1 RACK1 RAI1 RALBP1 RANBP3 RAP1GAP RAP1GAP2 RAP2C RBFOX2 RBM10 RBM15B RBM3 RBM39 RBM47 RBM6 RBMX RCN1 REEP2 RELL1 REPIN1 RERE RFK RFX3 RFX6 RGL2 RGS2 RHBDD2 RHOB RIC3 RIMBP2 RLIM RMND5A RNF103 RNF128 RNF14 RNF208 RNF7 RNH1 ROMO1 RPRD1A RSRP1 RTL8C RUBCN RUNDC3A RUNX1T1 RXRA RYR1 S100PBP SAFB SAFB2 SAMD12 SAP18 SAR1B SART1 SC5D SCAF1 SCAMP5 SCAP SCARA3 SCARB2 SCCPDH SCD SCP2 SDC2 SDC4 SDF4 SDHB SDR39U1 SEC11A SEC13 SEC16A SEC24D SEC61A1 SEC61B SEC62 SEC63 SECISBP2 SELENOF SELENON SEM1 SENP2 SENP6 SEPHS1 SEPTIN2 SERF2 SERINC1 SERPINF2 SESN3 SESTD1 SET SETD5 SF3B3 SF3B5 SFT2D2 SGSM3 SGTA SH3BGRL SH3GLB1 SH3YL1 SHARPIN SHC2 SIAH1 SIGIRR SKI SKIC3 SLC16A9 SLC1A4 SLC25A1 SLC25A23 SLC25A33 SLC25A4 SLC26A11 SLC29A4 SLC2A1 SLC2A11 SLC2A13 SLC30A1 SLC35B1 SLC35E1 SLC35G2 SLC35H1 SLC38A7 SLC39A9 SLC43A1 SLC43A2 SLC8A2 SLU7 SMAD5 SMARCA1 SMARCA5 SMARCB1 SMIM15 SMIM26 SMPD1 SMPD4 SMS SNRNP27 SNRNP70 SNU13 SNX3 SOAT1 SORBS2 SOS2 SOX12 SOX4 SPATC1L SPCS1 SPIN3 SPINDOC SPIRE2 SPOPL SPPL2A SPTBN4 SRCAP SRF SRI SRP54 SRP72 SRP9 SRSF3 SRSF5 SSR3 SST SSU72 ST6GAL1 ST6GALNAC5 STAT3 STK25 STK40 STMN1 STMP1 STRN4 STT3A STT3B SUPT5H SUPT6H SYNGAP1 SYT7 SYTL1 TADA3 TAF13 TAF7 TAGLN2 TAOK2 TARBP1 TATDN2 TBC1D9B TBCB TBL1X TBL1XR1 TCEA2 TCEAL2 TCF25 TCF3 TCP1 TDP2 TDRP TERF2IP TFRC THAP11 THBS3 TIAL1 TIGD5 TIMM23 TLCD3A TM9SF2 TM9SF3 TMA7 TMBIM6 TMED1 TMED3 TMED5 TMED7 TMEM106B TMEM132A TMEM14A TMEM167A TMEM167B TMEM175 TMEM176A TMEM176B TMEM183A TMEM230 TMEM50A TMEM59 TMEM94 TMUB2 TNRC18 TOB1 TOGARAM2 TOLLIP TOMM20 TOMM5 TPD52L2 TPGS1 TPM1 TRAM1 TRAPPC9 TRIM9 TSHZ1 TSHZ2 TSHZ3 TSPAN13 TSPAN17 TSPAN3 TSPAN6 TSPAN7 TSPOAP1 TTC14 TTLL3 TUBA1A TUBA1B TUBGCP2 TUFM TULP4 TUSC3 TXNDC11 TXNDC12 TXNDC17 TXNIP TXNRD1 UAP1 UBA5 UBA52 UBAP2L UBB UBE2A UBE2B UBE2D3 UBE2E2 UBE2G1 UBE2H UBE2J1 UBE2O UBE2R2 UBE2Z UBE3A UBE4B UBL3 UBL5 UBL7 UBR4 UBTF UBXN6 UFM1 UGCG UGDH UGT8 ULK1 UNK UQCRC1 UQCRFS1 UROS USF2 USO1 USP14 USP18 USP24 USP9X VAC14 VAMP3 VASH1 VASP VDAC1 VEGFA VEZF1 VKORC1 VLDLR VPS13B VPS28 VPS41 VWA5B2 WDFY3 WDR13 WDR26 WDR83OS WIPF2 WSB1 WSB2 WWOX XBP1 XIAP XKR6 XRN2 YBX1 YES1 YIF1A YIPF4 YIPF6 YPEL3 YTHDF3 YWHAE YWHAZ ZBED1 ZBTB20 ZBTB46 ZBTB7B ZC3H7B ZDHHC14 ZDHHC5 ZER1 ZFP36L2 ZFR ZFTA ZMAT2 ZNF24 ZNF251 ZNF263 ZNF274 ZNF337 ZNF358 ZNF423 ZNF516 ZNF580 ZNF609 ZNF638 ZNF706 ZNF783 ZNF821 ZSCAN18 ZSCAN30
Column: media-13.xlsx-Sheet1-MDA5_946T_-_Ctrl_vs_CVB3_24_h

Genes (1879): A1CF AACS AAMP ABAT ABCA3 ABCA5 ABCD3 ABHD12 ABHD16A ABL1 ACACA ACAT1 ACE ACLY ACP2 ACTB ACTG1 ACTL6B ACTR10 ACTR1B ACTR2 ACVR1C ACVR2B ADAR ADCY1 ADCY2 ADCYAP1 ADGRG1 ADGRG4 ADGRL1 ADH5 ADIPOR1 ADSL AEBP2 AGAP1 AGO1 AGO2 AGPAT1 AGPAT2 AGRN AGT AGTRAP AHCY AHCYL1 AHDC1 AHI1 AIG1 AIP AK1 AKAP11 AKR7A2 AKT1S1 AKT3 ALAD ALDH1A1 ALDH2 ALDH9A1 ALKBH5 ALS2 AMACR AMBRA1 AMPD2 ANAPC13 ANAPC15 ANAPC5 ANGEL1 ANK3 ANKFY1 ANKH ANKLE2 ANKRD10 ANKS1B ANO9 ANXA6 AP1M1 AP1S1 AP2A2 AP2M1 AP3B1 APEX1 APIP APLP1 APMAP APOL2 APOL6 APP APPL1 APPL2 APRT ARAF ARB2A AREL1 ARF5 ARFGAP1 ARFGAP2 ARFGAP3 ARFGEF2 ARFGEF3 ARGLU1 ARHGAP5 ARHGEF40 ARID4B ARL1 ARL15 ARL16 ARL3 ARL5B ARL6IP4 ARL6IP5 ARL8A ARL8B ARLN ARMC6 ARMCX1 ARMCX3 ARPC1B ARPC2 ARPC4 ARPP19 ARRB2 ARRDC1 ARRDC3 ARRDC4 ARVCF ASB1 ASCC3 ASCL1 ASIC1 ASL ASMTL ASPHD1 ASPNAT ASS1 ATAD1 ATCAY ATE1 ATG4B ATOX1 ATP1B2 ATP2B1 ATP2C1 ATP5F1A ATP5F1B ATP5F1D ATP5F1E ATP5IF1 ATP5MC2 ATP5ME ATP5MG ATP5MK ATP5PB ATP5PD ATP6AP2 ATP6V0C ATP6V0E1 ATP6V1A ATP6V1B2 ATP6V1D ATP6V1F ATP6V1H ATP9A ATRN ATRNL1 ATXN2 ATXN7L3B AURKAIP1 AZI2 AZIN1 B2M B3GAT1 B4GAT1 BAG1 BAG6 BAHD1 BAK1 BAP1 BAZ1B BAZ2A BBLN BCAM BCAS4 BCAT2 BCKDHA BCL7B BCL7C BEX1 BEX2 BICDL1 BIN1 BIRC6 BIVM BLMH BLOC1S1 BLTP2 BMF BMI1 BMPR2 BNIP3L BPNT2 BRD2 BRD3 BRD4 BRF1 BRI3 BRINP3 BRK1 BRPF3 BSCL2 BSG BST2 BTBD1 BTBD2 BTF3L4 BTG2 BTN3A2 BUD31 C12orf57 C12orf75 C19orf25 C19orf53 C1QL1 C1orf122 C1orf210 C22orf42 C2CD2L C3orf52 C5orf24 C6orf62 C6orf89 CA11 CACNA1C CACNA1D CACNA2D1 CADM1 CADPS CALB2 CALCOCO2 CALD1 CALM3 CALR CAMK2N1 CAMK2N2 CAMLG CAMSAP1 CAMTA1 CAPN1 CAPN2 CAPZA2 CARHSP1 CARS2 CASC3 CASD1 CASTOR2 CBFA2T2 CBLN1 CBX4 CBX5 CBX6 CCDC124 CCDC28B CCDC85B CCKBR CCNB1IP1 CCNC CCNG1 CCNI CCNL1 CCNY CCS CCSER2 CCT2 CCT5 CCT6A CCT8 CD164 CD24 CD276 CD47 CD59 CD63 CD68 CD74 CD81 CDC16 CDC42BPA CDC42BPB CDC42SE2 CDC50A CDC5L CDCP1 CDH1 CDK16 CDK18 CDK8 CDKN1C CDS2 CEACAM1 CEBPZ CEBPZOS CELF1 CENPB CEP63 CERK CETN2 CFAP20 CFAP36 CFDP1 CFLAR CGN CHCHD3 CHCHD5 CHD2 CHD3 CHD4 CHD7 CHGA CHID1 CHKA CHLSN CHMP1B CHMP2A CHMP2B CHMP3 CHMP4B CHMP5 CHP1 CHPF CIAO2A CIAO2B CIRBP CITED4 CKB CLCN3 CLCN4 CLCN5 CLCN7 CLINT1 CLIP3 CLIP4 CLK1 CLN3 CLN8 CLOCK CLTA CLTB CLU CMAS CMPK2 CMTM4 CMTR1 CNDP2 CNGA3 CNIH2 CNNM3 CNOT11 CNP CNPPD1 COA3 COA8 COL27A1 COL5A2 COL6A2 COMMD2 COMMD6 COPE COPG2 COPS2 COPS3 CORO7 COX10 COX14 COX16 COX17 COX6A1 COX6C COX7A2 COX7A2L COX7C COX8A COXFA4L3 CPD CPE CPEB2 CPEB4 CPNE1 CPNE3 CPQ CPSF2 CRCP CREBL2 CREBZF CRELD1 CRIP2 CRMP1 CRY2 CSDE1 CSNK2A2 CST3 CSTB CTDNEP1 CTNNA1 CTNNA2 CTNNBIP1 CTNND2 CTSA CTSB CTSL CTTNBP2NL CTXN1 CUL3 CXXC5 CXorf38 CYB5B CYB5D2 CYBC1 CYCS CYFIP1 CYP51A1 CYRIB DAB2IP DAGLA DAP3 DBN1 DBNL DCAF5 DCAF7 DCAKD DCC DCDC1 DCP1A DCTN1 DCTN3 DCTN4 DCTN6 DCX DDAH1 DDAH2 DDB1 DDIT3 DDOST DDR1 DDRGK1 DDT DDX21 DDX24 DDX46 DDX6 DDX60 DDX60L DEAF1 DENND11 DENND2A DENND6A DENR DHRS2 DHX15 DICER1 DIDO1 DIP2C DLG1 DLG4 DMAP1 DNAJA1 DNAJC3 DNAJC5 DNASE1L1 DNASE2 DNMT3A DNPEP DNPH1 DPH3 DPH5 DPP10 DPP6 DPP7 DPYSL2 DRAM2 DRAP1 DST DSTN DTD1 DTX3L DUSP1 DVL1 DYNC1H1 DYNC1I1 DYNLRB1 DZIP3 EBNA1BP2 ECE1 ECHS1 ECSIT EDEM2 EDIL3 EEF1A2 EEF1B2 EEF1G EEF2 EEIG1 EFHD2 EFR3A EI24 EID1 EIF1 EIF1B EIF2AK2 EIF3A EIF3D EIF3F EIF3H EIF3J EIF3K EIF3L EIF4A2 EIF4A3 EIF4B EIF4E EIF4E2 EIF4E3 EIF4EBP2 EIF4G2 EIF4H EIF5B ELAVL3 ELF3 ELL2 ELOVL5 ELP2 ELP5 EMC10 EMC8 EML2 ENAH ENC1 ENO1 ENOPH1 ENPP2 ENPP4 ENSA ENTPD6 EPB41L1 EPCAM EPHX1 EPHX2 EPM2AIP1 EPN1 EPS8L3 EPSTI1 ERAP1 ERBB3 ERGIC2 ERGIC3 ERO1A ERO1B ESD ESYT1 ETFB ETV6 EVA1B EVL EXOC7 EXOSC4 EXT1 EZR F10 FAAP20 FADS1 FAM174A FAM20B FAM3C FARP1 FASN FBL FBXL15 FBXO2 FBXO41 FBXO44 FBXO9 FBXW11 FBXW5 FDFT1 FEV FGD1 FGF12 FGF13 FGF14 FIBP FIS1 FKBP1B FLCN FLOT1 FLOT2 FLYWCH2 FMR1 FNBP1 FOCAD FOS FOXP1 FRA10AC1 FSTL5 FTH1 FTL FUS FXR1 FXR2 FXYD3 FYCO1 FZR1 G3BP2 G6PC3 G6PD GABARAP GABRB3 GAD2 GADD45GIP1 GALNT1 GALNT11 GALNT13 GAMT GATAD2B GATD1 GCC2 GCH1 GCHFR GCNT1 GCNT3 GDAP1 GDAP1L1 GDF11 GET1 GFPT1 GGA2 GGA3 GHITM GID8 GINM1 GLS GMDS GMFB GMPPB GNAQ GNB1 GNB2 GNG10 GNG2 GNG4 GNPAT GNS GOLGA7 GOLIM4 GOLM2 GOPC GOSR1 GOSR2 GOT2 GPAA1 GPAT4 GPBP1 GPC1 GPC6 GPI GPR107 GPR137 GPR142 GPR180 GPR37 GPRC5C GPS1 GPX3 GPX4 GRAMD1A GRHPR GRINA GRN GSDMD GSE1 GSK3A GSK3B GTF2A2 GTF2F1 GTF3C6 GTPBP1 GTPBP2 GUK1 GYG2 H1-0 H1-2 H2AJ H2BC21 H3-3A HABP4 HADH HADHA HAGH HAGHL HARS1 HBS1L HCFC1R1 HCN2 HDAC2 HDAC6 HDDC2 HDGF HDGFL3 HDLBP HECTD1 HELZ2 HEPACAM2 HERC2 HERC5 HERC6 HERPUD1 HES1 HES4 HEXA HEXB HEXD HGS HIGD2A HINT1 HINT3 HIPK1 HIPK2 HIRA HM13 HMGN3 HNRNPA0 HNRNPA3 HNRNPAB HNRNPDL HNRNPUL1 HNRNPUL2 HOOK1 HOPX HPN HRAS HSBP1 HSD17B14 HSD17B4 HSD17B8 HSDL2 HSF4 HSP90AA1 HSP90AB1 HSP90B1 HSPA5 HSPA8 HSPD1 HSPE1 HTATSF1 HTRA1 HUWE1 HYI IARS2 ID1 ID2 ID3 IDI1 IDS IER2 IFI27 IFI30 IFI35 IFI44 IFI44L IFI6 IFIH1 IFIT1 IFIT3 IFIT5 IFITM3 IFNAR1 IFT22 IFT57 IGBP1 IGF1R IGF2BP3 IGF2R IGFBP5 IGSF1 IGSF8 IL6R ILK ILRUN IMMT IMPDH2 INA INO80B INSM1 INSR INSYN1 INTS3 IP6K1 IQSEC1 IRAK1 IREB2 IRF2BPL IRF6 IRF7 IRF9 IRGQ IRX1 ISCU ISG15 ISG20 ISOC2 ISYNA1 ITGA3 ITGAV ITM2B ITM2C ITPR1 ITPRID2 IVNS1ABP IWS1 JPH3 JUN JUNB JUND KALRN KANSL1 KANSL3 KAT6A KCMF1 KCNH2 KCNJ6 KCNMA1 KCTD12 KCTD13 KDELR1 KDM1A KDM2A KDM3B KDM6A KDM6B KHSRP KIAA0513 KIF12 KIF19 KIF1A KIF2A KIF3A KIF3C KIF5B KIF5C KIFAP3 KLC1 KLC2 KLF4 KLF6 KLHDC3 KLHDC8B KLHL2 KLHL36 KMT2B KMT2D KSR1 KTN1 LAGE3 LAMP2 LAMTOR1 LAMTOR3 LAMTOR4 LAP3 LARP4B LATS1 LDOC1 LEMD2 LENG8 LEPROTL1 LETMD1 LGALS3BP LGMN LIMD1 LIN7B LIN7C LIPA LLGL2 LMBRD1 LMF2 LNPEP LNPK LONRF1 LOXL1 LRATD2 LRCH2 LRCH3 LRCH4 LRP11 LRP3 LRP5 LRPPRC LRRC41 LRRC42 LRRC4B LRSAM1 LSM4 LSM7 LSR LTA4H LY6E LYRM1 LYST LZIC M6PR MACF1 MACO1 MACROD1 MACROH2A2 MAF1 MAFB MAGED1 MAGEL2 MAGT1 MAML3 MAMLD1 MAN2A2 MAN2B1 MANF MAP1B MAP1LC3A MAP1LC3B MAP2 MAP2K2 MAP2K4 MAP2K6 MAP2K7 MAP3K15 MAP3K7 MAP3K9 MAP4 MAP6 MAPK13 MAPK3 MAPK8IP1 MAPK8IP2 MAPRE1 MARCHF4 MARCHF6 MARCKS MARCKSL1 MAST3 MAT2A MATCAP1 MAVS MAX MCFD2 MCRIP1 MDH2 MDK MEA1 MED14 MED15 MED25 MED29 MEGF8 MEIS1 MEST METAP2 METRN METTL26 METTL9 MFSD6 MGAT4A MGAT4B MGST3 MIA3 MIB1 MICAL1 MICOS10 MID1IP1 MIEN1 MIF MIMS2 MIPOL1 MLLT6 MLST8 MMGT1 MMP24OS MOB1B MOB4 MOCS2 MOGS MOV10 MPC1 MPST MPV17 MT-ATP6 MT-CO2 MT-CYB MT-ND3 MT-ND4 MT-ND5 MTA1 MTCH1 MTCH2 MTCL2 MTCL3 MTERF2 MTIF3 MTMR2 MTMR3 MTSS2 MVB12B MVD MX1 MX2 MXD4 MYD88 MYDGF MYG1 MYL6B MYO16 MYO18A MYO1D MYO5B N4BP1 NAA20 NAA38 NADK NAP1L4 NAPA NARF NARS1 NAV1 NAV3 NAXD NAXE NBEA NCALD NCBP3 NCOA6 NCS1 NCSTN NDEL1 NDST1 NDUFA11 NDUFA13 NDUFA2 NDUFA5 NDUFA9 NDUFAB1 NDUFAF3 NDUFAF8 NDUFB1 NDUFB10 NDUFB11 NDUFB2 NDUFB4 NDUFB5 NDUFB6 NDUFB7 NDUFB8 NDUFC1 NDUFC2 NDUFS7 NDUFV3 NEBL NECAB2 NECAP1 NECTIN2 NEDD8 NEFM NENF NEO1 NETO1 NEU1 NEURL1 NF1 NFASC NFATC2IP NFE2L1 NHERF1 NHP2 NHSL3 NKIRAS2 NKTR NLGN2 NLRC5 NME2 NME3 NME4 NMNAT2 NMT1 NNT NONO NOP53 NOVA2 NPDC1 NPEPPS NPLOC4 NPTX2 NR1D2 NR4A1 NR4A3 NRAS NRBP1 NRCAM NREP NRXN1 NRXN3 NSA2 NSD1 NSMCE3 NSMF NT5C3A NT5DC2 NUB1 NUDCD3 NUDT14 NUDT3 NUTF2 NYAP1 NYNRIN OARD1 OAS1 OAS3 OAZ1 OAZ2 OCLN OGFR OPA1 OPTN ORAI2 OS9 OSBP OXA1L OXCT1 P2RX4 P4HA2 PABPC4 PACS1 PAM PAM16 PAN3 PANK3 PAPSS2 PARK7 PARP10 PARP12 PARP14 PARP6 PARP9 PARVB PATL1 PBX1 PBX3 PBXIP1 PCBD1 PCBP4 PCDH10 PCGF2 PCGF5 PCMT1 PCMTD1 PCSK1 PCSK1N PCSK2 PCYT2 PDCD4 PDIA3 PDIA5 PDIA6 PDLIM4 PDXK PDXP PDZD8 PDZRN3 PEBP1 PEG10 PELI3 PEPD PERP PFDN5 PFN2 PGCKA1 PGD PGF PGLS PGPEP1 PGRMC2 PHC2 PHF1 PHF10 PHF11 PHF12 PHF3 PHKA2 PHKB PHLDB3 PHPT1 PI4KB PIK3R2 PILRB PINK1 PITPNM2 PITRM1 PJA2 PKIB PLA1A PLA2G12A PLCB4 PLEKHA1 PLEKHG3 PLIN3 PLP2 PLPP3 PLPPR2 PLPPR5 PLSCR1 PLXND1 PML PMVK PNKD PNMA1 PNPLA6 PNPLA7 PNPT1 PNRC1 POFUT1 POLR1D POLR2A POLR2B POLR2I POLR2L POM121 POMGNT1 POR PPDPF PPIB PPM1K PPP1CA PPP1R15B PPP1R1A PPP1R7 PPP1R9B PPP2R5B PPP3CA PPP3CB PPP6C PPP6R1 PPT1 PRAF2 PRCC PRDX2 PRDX3 PRDX5 PRDX6 PREPL PRKACA PRKACB PRKAR1A PRKAR2A PRKCE PRKD2 PRKDC PRMT1 PRMT6 PRNP PROC PROSER3 PROX1 PRP4K PRPF38A PRPS1 PRR12 PRR36 PRRC2C PRRG2 PRSS12 PRXL2A PSD PSD3 PSMA3 PSMB4 PSMB5 PSMB8 PSMC2 PSMC3 PSMD10 PSMD13 PSME1 PSMF1 PSPC1 PTBP3 PTEN PTGFRN PTGR3 PTK2B PTMS PTOV1 PTP4A3 PTPA PTPN23 PTPRF PTPRN PTPRN2 PTPRS PTS PTTG1IP PUM2 PYGO2 QARS1 QDPR QPCT QRICH1 QSER1 R3HDM2 RAB11FIP1 RAB11FIP4 RAB13 RAB14 RAB1B RAB25 RAB3B RAB3C RAB3D RAB4A RAB4B RAB8A RABAC1 RABGAP1 RABGAP1L RABGGTB RAC3 RACK1 RAD23A RADX RANBP3 RAP2A RASA1 RASGEF1B RASGRF1 RAVER1 RBCK1 RBFOX2 RBM10 RBM15B RBM3 RBM47 RBMX RBP1 RCAN2 RCN1 RDH11 REC8 REEP2 RELCH RELL1 RETREG1 RETREG3 REV3L REXO1 REXO2 RFK RFX3 RGL2 RGP1 RGS2 RGS4 RHBDD2 RHOA RHOC RHOD RHPN1 RIGI RIMS2 RING1 RIPK1 RMND5B RNASE4 RNASEK RNF11 RNF114 RNF130 RNF19B RNF208 RNF213 RNF25 RNF31 RNF4 RNF40 RNF43 RNF44 RNF8 RNH1 ROCK1 ROCK2 ROR1 RPP25 RSAD2 RSRP1 RTCA RTKN RTL5 RTL8B RTN2 RTN3 RTN4RL2 RTRAF RUFY3 RUNDC3A RUSC1 S100A10 S100A11 S100A6 SAFB2 SAMD5 SAMD9 SAMHD1 SAP30BP SAR1B SARAF SART1 SART3 SAT1 SAT2 SC5D SCAND1 SCAPER SCARB2 SCFD1 SCG2 SCG5 SCGN SCLT1 SCN3B SCOC SCP2 SDF4 SDK1 SDK2 SDR39U1 SEC11A SEC11C SEC14L1 SEC24C SEC24D SEC61A1 SELENOF SELENOH SELENOK SELENOW SEMA5A SEPHS2 SERBP1 SERINC3 SERPINB9 SERPINF2 SERPINI1 SERTM2 SESN2 SESN3 SESTD1 SETD5 SEZ6 SEZ6L2 SF3B3 SF3B5 SFPQ SFXN5 SGCD SGPP2 SH3BGRL SH3BGRL3 SH3GL2 SH3KBP1 SH3RF1 SH3YL1 SHFL SHISA5 SHOC2 SHROOM3 SIL1 SIN3A SIRT2 SIX2 SKI SLAIN2 SLC11A2 SLC12A7 SLC18A1 SLC25A1 SLC25A11 SLC25A14 SLC25A3 SLC25A33 SLC25A39 SLC25A46 SLC25A5 SLC25A6 SLC26A11 SLC29A4 SLC30A9 SLC35F5 SLC36A4 SLC39A6 SLC39A7 SLC41A3 SLC43A3 SLC7A1 SLC7A2 SLC7A8 SLC9A7 SLC9B2 SLC9D1 SLFN5 SLITRK1 SMAD2 SMAD3 SMAP1 SMDT1 SMG5 SMIM10L1 SMIM10L2B SMIM30 SMIM32 SMS SMTN SNAP25 SND1 SNF8 SNRNP27 SNRPB2 SNRPC SNX1 SNX12 SNX17 SNX3 SNX30 SNX6 SOD2 SOS1 SOS2 SOX5 SP100 SP110 SP3 SPAG9 SPATC1L SPATS2L SPCS1 SPECC1L SPEN SPG11 SPG21 SPHK2 SPNS1 SPPL2B SPTAN1 SPTBN1 SPTBN2 SPTBN4 SQSTM1 SRC SRCAP SREBF1 SRP68 SRP9 SRPRA SRSF3 SRSF4 SRSF5 SS18L1 SSBP3 SSR3 SST SSU72 ST6GAL1 ST6GALNAC6 STAG2 STARD10 STARD3NL STAT1 STAT2 STAT3 STAU1 STAU2 STMN1 STMN2 STMP1 STON2 STRAP STRBP STUB1 STX12 STX17 SUCO SUGP2 SULF2 SUMO3 SUPT6H SURF1 SVBP SVIP SYAP1 SYMPK SYNGAP1 SYNRG SYT13 SYT5 SYTL1 TAF10 TAF13 TAF1D TAF6 TAF9 TAGLN3 TALDO1 TAP1 TAP2 TAPBP TARBP1 TASOR TASOR2 TAX1BP3 TBC1D14 TBC1D16 TBCB TBCC TBL1XR1 TCAF1 TCEA2 TCEAL2 TCEAL4 TCEAL8 TCF25 TCN2 TCP1 TCTN1 TDRD7 TENM3 TENT5A TERF2IP TFE3 TFG TGFBR1 THOC7 TIMM10 TIMM13 TIMM17B TIMM8B TIMM9 TIMMDC1 TIMP1 TJP1 TLCD3A TLE5 TLN1 TM4SF4 TM7SF2 TM9SF1 TM9SF3 TM9SF4 TMBIM1 TMCO1 TMED1 TMED10 TMEM120A TMEM131 TMEM132A TMEM134 TMEM140 TMEM141 TMEM164 TMEM167A TMEM176A TMEM176B TMEM183A TMEM190 TMEM205 TMEM208 TMEM25 TMEM35B TMEM37 TMEM50A TMEM59 TMEM62 TMEM63C TMSB10 TMSB15B TMSB4X TNFSF10 TNKS TNPO2 TNRC6B TOMM20 TOMM22 TOMM5 TOMM7 TOR1B TP53INP1 TP53INP2 TPD52L2 TPGS1 TPM1 TRAF7 TRAFD1 TRAP1 TRAPPC4 TRAPPC5 TRAPPC6A TRAPPC9 TRIM14 TRIM21 TRIM25 TRIM26 TRIM5 TRIM56 TRIP12 TRIQK TRIR TSC22D1 TSG101 TSHZ2 TSPAN13 TSPAN33 TSPAN7 TSPYL4 TSSC4 TSTD1 TTC17 TTC3 TTC39A TTC7B TTLL5 TUBA1B TUBA4A TUBB2B TUBB4B TUBGCP2 TUBGCP6 TUFT1 TUT4 TXLNA TXNDC15 TXNDC5 TXNL1 TXNL4A UBA52 UBA7 UBC UBE2D2 UBE2D3 UBE2E3 UBE2G2 UBE2H UBE2I UBE2J2 UBE2L6 UBE2Q2 UBE2V1 UBE4B UBL3 UBL7 UBR2 UBXN1 UBXN2A UBXN6 UCK1 UCP2 UFC1 UFM1 ULK1 UNC13A UNC13B UNC50 UNC93B1 UPF1 UQCC1 UQCRB UQCRC1 UQCRFS1 URI1 USF2 USO1 USP12 USP18 USP25 USP34 USP9X UXT VAMP3 VAMP8 VAPB VARS1 VAT1 VAV2 VCPIP1 VDAC2 VEGFA VEGFB VIM VLDLR VMA12 VMA22 VMP1 VPS13A VPS25 VPS26B VPS28 VPS39 VPS54 VRK3 VSTM2A VSTM2L VTN VWA1 VWA5B2 WASF2 WASF3 WBP1 WDFY1 WDR13 WDR45B WDR74 WDR82 WDR83OS WEE1 WIPF2 WIPI1 WIPI2 WNK1 WSB1 WSB2 WWOX XAB2 XIAP XKR7 XPC XRN1 YBX1 YEATS2 YIF1A YIPF3 YIPF4 YKT6 YPEL5 YTHDF3 YWHAE YWHAZ YY1AP1 ZBED1 ZBED11 ZBTB10 ZBTB4 ZBTB46 ZC3H15 ZC3HAV1 ZCCHC2 ZCRB1 ZDHHC20 ZFAND2B ZFAND3 ZFP36L2 ZFR ZFTA ZMYM3 ZMYND11 ZNF219 ZNF264 ZNF358 ZNF410 ZNF414 ZNF428 ZNF467 ZNF608 ZNF609 ZNF626 ZNF687 ZNF703 ZNF706 ZNF821 ZNF84 ZNFX1 ZNHIT1 ZRANB2 ZSWIM8 ZZEF1
Column: media-13.xlsx-Sheet1-MDA5_E627_-_Ctrl_vs_IFNa_24_h

Genes (940): AAGAB ABCA5 ABCC8 ABHD16A ABHD2 ABL1 ACADVL ACAP3 ACD ACTG1 ACTN1 ACTR1A ADAR ADGRL1 ADIPOR1 AFG3L2 AGO1 AHCYL2 AHSA1 AKAP11 AKAP8 ALDOC ALG2 ALKBH7 ALYREF AMPD2 ANAPC11 ANKRD40 ANXA4 ANXA6 ANXA7 AP1G2 APH1A APMAP APOE APP ARAF AREL1 ARF6 ARFGAP1 ARHGAP35 ARHGAP5 ARHGDIA ARL6IP5 ARL8A ARLN ARMC8 ARPC1B ARPC3 ARPC5L ARPP19 ARRDC1 ARRDC3 ASAP1 ASCC3 ASCL1 ASS1 ATF7IP ATOX1 ATP11A ATP5F1A ATP5F1D ATP5F1E ATP5IF1 ATP5MC1 ATP5MC2 ATP5MC3 ATP5MG ATP6AP1 ATP6V0C ATP6V0D1 ATP6V0E1 ATP6V1B2 ATP6V1F ATP6V1G1 ATP8B1 ATRAID ATRX ATXN10 AURKAIP1 B2M B4GALT4 B4GALT5 B4GAT1 BASP1 BBLN BCAM BCKDK BET1L BEX2 BEX3 BEX4 BHLHE41 BKGD BLMH BLTP2 BNIP3L BRD1 BRD4 BRI3 BRINP3 BTBD6 BTBD7 BTG3 BUB3 BZW2 C11orf58 C11orf71 C14orf119 C19orf53 C1orf122 C21orf58 C6orf120 CADM1 CADPS CALCOCO2 CALM2 CALM3 CALR CAMK1D CAMK2N1 CANT1 CAPRIN1 CASD1 CASR CBFA2T2 CBFB CBX4 CBX5 CBX6 CC2D1B CCDC124 CCDC28B CCDC85B CCNC CCND2 CCNDBP1 CCNG2 CCNI CCNY CD151 CD164 CD24 CD276 CD59 CD74 CD81 CD82 CD99 CDC16 CDC34 CDC50B CDC5L CDCP1 CDH2 CDKN1C CENPB CFAP20 CFL1 CHCHD5 CHCHD7 CHD2 CHD4 CHGA CHGB CHKA CHM CHMP1B CHMP2A CHMP4B CIC CKB CLCN3 CLCN5 CLK1 CLPP CLPTM1 CNGA3 CNIH2 CNPPD1 CNPY2 CNPY3 COA3 COA4 COG1 COL6A2 COMMD7 COPG1 COPZ1 CORO1B COX10 COX15 COX4I1 COX5B COX6A1 COX7A2 COX8A CPEB4 CPQ CPSF2 CRYBA2 CSDE1 CSNK1D CSNK1E CTNNA1 CTNNBIP1 CTSB CTSL CTSZ CUTA CYB5R1 CYB5R3 CYCS CYP27A1 CYSTM1 DBI DCAF7 DCAKD DCTN3 DDB1 DENND1A DERL1 DFFA DGUOK DHRS7 DHRSX DHX40 DHX9 DIP2C DNAJC5 DNASE2 DPP6 DPY30 DSP DUSP1 DUSP16 DUSP3 DYNC1H1 DYNLRB1 ECE1 ECH1 ECHS1 EEF1B2 EEF1G EFR3A EGR1 EID1 EIF2B4 EIF3B EIF4EBP2 EIF4G1 EIF4G2 ELOA ELOB EMC10 EMC7 EMD ENO1 ENSA EPCAM EPM2AIP1 EPRS1 EPSTI1 ERGIC2 ERGIC3 ERO1A ERO1B ERP29 ERRFI1 ESYT1 ESYT2 ETFB ETS2 EXOC6B EZR F10 F7 FAF1 FAM114A1 FAM120AOS FAM162A FAM168A FAM174A FAM222B FAR1 FBL FBLL1 FBRS FBXO2 FH FIBP FKBP1B FKBP8 FKBP9 FLOT1 FMC1 FNBP4 FNIP2 FNTA FOXA2 FTH1 FTL FUS FXR2 G3BP2 GABARAP GADD45GIP1 GALNT16 GATA4 GATAD2B GCHFR GDF15 GDI1 GFM1 GGA2 GHITM GIPC1 GIT1 GLS GLYCTK GMDS GNA11 GNAI2 GNAZ GNB1 GNG4 GNS GOLGA2 GOLGA5 GOLM1 GOLPH3 GPC3 GPR27 GPRC5C GPRIN1 GPX3 GPX7 GRIPAP1 GRSF1 GSTP1 GTF2A2 GTPBP6 GUSB H1-0 H1-2 H2AJ H2AZ1 H3-3A HACL2 HAX1 HDAC3 HDAC5 HEPACAM2 HEXB HID1 HIGD2A HM13 HMGCR HNRNPC HNRNPDL HOPX HP1BP3 HS6ST3 HSD17B10 HSD17B12 HSP90AB1 HSPA1B HSPA5 HSPA8 HTATSF1 HUWE1 HYAL2 HYOU1 IARS2 ICA1L ICMT ID1 ID3 IDI1 IER2 IFI6 IFRD1 IFT20 IGF2BP2 IGFBP2 IGFBP5 IL6ST INTS10 IRAK1 IRF2BP2 IRF2BPL IRF3 IRF9 ISCU ITCH ITGA3 ITGAV JAK1 JAZF1 JPT2 JTB JUN JUP KANSL1 KCNC3 KCNJ6 KDM3B KIF12 KIF1A KIF3B KIFC2 KLHDC10 KLHDC3 KMT2D KRT18 KRTCAP2 KSR1 LAMP1 LAMTOR1 LAMTOR2 LAMTOR5 LATS1 LCOR LENG8 LGALS3BP LGMN LIN7B LLGL2 LRATD2 LRBA LRIG1 LRP10 LRP11 LRRC41 LSAMP LSM4 LUC7L LUC7L2 LUC7L3 LY6E M6PR MAGED1 MAGED2 MAML1 MAML3 MAN2A1 MANSC1 MAOA MAP1B MAP1LC3A MAP2K2 MAP2K3 MAP3K12 MAP3K4 MAP7 MAPK10 MAPK13 MAPK14 MAPK3 MAPK4 MARCHF6 MARCKSL1 MARK2 MBOAT7 MCF2L MCOLN3 MEX3C MFAP2 MICAL1 MIEN1 MKLN1 MLLT3 MLXIPL MMP24OS MOAP1 MOGS MOV10 MPRIP MRFAP1L1 MSANTD3 MSI2 MSL1 MSN MSTO1 MT-ATP6 MT-CO1 MT-CO2 MT-ND2 MT-ND4 MT-ND4L MTCH1 MTCH2 MTERF4 MTLN MVD MYDGF MYEF2 MYH10 MYH14 MYH9 MYO1C NAA60 NAP1L4 NARS1 NAT14 NAXD NAXE NCK2 NDFIP2 NDN NDUFA11 NDUFA13 NDUFA2 NDUFA3 NDUFA7 NDUFA8 NDUFA9 NDUFB1 NDUFB11 NDUFB4 NDUFB7 NDUFB9 NDUFC1 NDUFC2 NDUFS5 NDUFS6 NDUFV3 NECAB3 NECAP1 NECTIN2 NEU1 NEUROD1 NFAT5 NFE2L2 NICOL1 NIPSNAP1 NKIRAS2 NKX6-1 NME1 NOL4 NOMO1 NONO NPC2 NRBF2 NRIP1 NRSN2 NRXN1 NUCB1 NUS1 NUTF2 NYNRIN OAZ1 OAZ2 OCIAD2 OSBP2 OTUB1 OTUD5 P4HA2 P4HB PAFAH1B3 PAK1 PAN3 PAPOLA PARM1 PATZ1 PCBD1 PCDH1 PCDHA4 PCM1 PCYOX1 PCYT2 PDE4D PDIA6 PDLIM1 PDZD8 PEDS1 PELI2 PERP PFDN2 PFKP PFN1 PGAP6 PGCKA1 PGD PGF PGM1 PGRMC1 PGRMC2 PHF10 PHF3 PHF6 PHGDH PHLDB2 PHYH PIAS4 PIGT PIM2 PIN1 PITPNA PKDCC PKIB PKN1 PLA1A PLA2G12A PLCB4 PLCXD1 PLOD1 PLP2 PMPCB PMVK PNMA1 PNN PNRC1 POLR1D POLR2B POLR3GL POMGNT1 PPDPF PPIB PPP1CB PPP1R7 PPP4C PPP4R1 PRDX2 PRDX5 PRDX6 PRKAR1A PROSER3 PRPF38A PRPF39 PRPF8 PRPSAP2 PSAP PSMA4 PSMB2 PSMB4 PSMB5 PSMB6 PSMC4 PSMD11 PSMD13 PSMD8 PSMF1 PTBP3 PTDSS1 PTEN PTMS PTPRN PUF60 PUM1 PXDN PYGO2 QDPR QPCT QPRT QRICH1 R3HDM4 RAB11B RAB12 RAB2A RAB5B RAB5C RAB6A RAB6B RAB7A RABAC1 RABL6 RACK1 RAD23A RAD23B RAI1 RALA RANGRF RAP1GAP2 RAPGEF1 RBM15B RBM25 RBM26 RBM33 RBM39 RBM6 RBP1 RBX1 RCAN3 RDH10 REC8 REEP5 RETREG3 RGP1 RGS2 RHBDD2 RHOA RHOC RIC3 RING1 RNASE4 RNASEK RNF114 RNF128 RNF167 RNF187 RNF208 RNF44 RNF6 RNF8 RNH1 ROCK1 ROMO1 RPAIN RPP21 RPTOR RSRP1 RTN4RL2 RTRAF RUFY3 S100A11 S100A13 SART3 SCAF1 SCAMP3 SCAMP4 SCAND1 SCARB1 SCARB2 SCFD1 SCGN SCPEP1 SEC13 SEC24C SEC61A1 SEC62 SELENOF SEM1 SEPHS2 SERF2 SERINC1 SERPINF2 SERTAD2 SESTD1 SET SEZ6 SF3A2 SFPQ SGSM3 SGTA SH3BGRL3 SH3GLB2 SLBP SLC25A1 SLC25A13 SLC25A39 SLC25A5 SLC2A13 SLC35B2 SLC38A7 SLC3A2 SLC71A1 SLC75A1 SLC7A1 SMAD2 SMAD5 SMG5 SMIM20 SMIM7 SMPDL3A SNF8 SNRPN SNU13 SNX1 SNX14 SNX17 SOAT1 SOD1 SOD2 SORT1 SPCS1 SPG7 SPINT1 SPINT2 SPTBN1 SRCAP SRD5A3 SREBF1 SRP68 SRP9 SRPRA SRSF5 SS18L1 SSR4 SSRP1 ST6GAL1 STARD10 STMN1 STMN2 STMP1 STT3A STUB1 STX1A STX3 STXBP2 STXBP5 STXBP5L SUMF2 SUMO2 SUMO3 SUN2 SYMPK SYNGR2 SYT13 SYT7 TAF10 TASOR TATDN2 TAX1BP3 TBC1D16 TBL1X TCAF1 TCEAL3 TCEAL4 TCEAL8 TENT5C TIA1 TIMM17B TIMM9 TLE5 TM2D3 TM9SF3 TMED3 TMED4 TMEM106C TMEM129 TMEM14A TMEM14C TMEM160 TMEM167B TMEM176A TMEM179B TMEM181 TMEM185A TMEM219 TMEM59 TMEM59L TMF1 TMSB4X TMUB1 TMX4 TNIP1 TNRC6B TOMM34 TOMM6 TOMM7 TPM1 TPRG1L TRAK1 TRAPPC1 TRIB1 TRIOBP TRIP12 TRPT1 TSPAN1 TSPAN3 TSPYL1 TSR3 TTC5 TUBGCP2 TUFM TXNDC12 TXNL4A UBA3 UBA52 UBA6 UBE2D3 UBE2Q1 UBE2R2 UBE3A UBE4B UBTD2 UBXN4 UFC1 UFM1 UNC79 UNC80 UQCC1 USP12 USP18 USP22 USP33 USP9X UXT VAT1 VCP VDAC2 VEGFB VGF VIL1 VKORC1 VMA12 VMA21 VMP1 VPS13C VPS25 VPS26B VWA5B2 WBP1 WDFY1 WDFY3 WDR6 WDR74 WDR82 WDR83OS WEE1 WNK1 WNK2 XBP1 XRN1 YBX1 YIF1B YIPF5 YPEL3 YPEL5 YWHAG YWHAQ YWHAZ ZBTB7B ZC3H15 ZCCHC3 ZDHHC5 ZDHHC9 ZFAND1 ZFHX3 ZNF251 ZNF384 ZNF516 ZNF580 ZNF638 ZNF655 ZNF768 ZNF821 ZNF84 ZRANB2
Column: media-13.xlsx-Sheet1-MDA5_E627_-_Ctrl_vs_poly_I_C_24_h

Paper: PMC12776413 (part 11 of 14)
